Paper: PMC6217592
Source: Rummagene, which extracts columns of genes from supplementary tables. Genes are given as human symbols even where the study used another organism, and not in the table's order.

Column: Table_1.xlsx-TempO-Seq_MOA_varying_genes-Gene_Symbol
Caption: as a main factor to identify genes that vary significantly at an FDR < 0.0**1**  Click here for additional data file
Genes (1203): A2M, AASS, ABCC3, ABCC5, ABCF1, ABCF3, ABHD1, ABHD4, ABHD6, ABL1, ABLIM3, ACAA2, ACADM, ACADS, ACADSB, ACADVL, ACAT2, ACD, ACO1, ACO2, ACOT1, ACOT2, ACOT4, ACOX1, ACSL3, ACSM3, ACTB, ACTN1, ACVR2A, ADAM8, ADAMTS7, ADCY4, ADCY6, ADGRE1, ADH1A, ADH5, ADH7, ADHFE1, ADO, ADRB2, AEN, AFG2A, AFM, AGFG1, AHSG, AIG1, AIMP1, AIMP2, AK3, AKAP8, AKR7A2, AKR7A3, AKT1, ALAD, ALAS1, ALAS2, ALDH18A1, ALDH1A1, ALDH3A2, ALDH4A1, ALDH5A1, ALDOB, ALDOC, ALG12, ALPL, AMDHD2, AMY1A, ANAPC2, ANGPTL3, ANGPTL4, ANKRD10, ANO10, ANP32B, ANXA7, AP1S1, AP1S2, AP2M1, APBB2, APCS, APEX1, APH1B, APMAP, APOA4, APOB, APOC1, APP, APPBP2, APRT, AQP3, AQP7, AQP8, ARCN1, ARFGAP3, ARFIP2, ARHGAP1, ARHGEF12, ARHGEF19, ARSB, ASAH1, ASCC3, ASNS, ATF5, ATF6, ATIC, ATMIN, ATP2B2, ATP2C1, ATP5F1A, ATP5F1C, ATP5PF, ATP6V1D, ATP6V1F, ATP6V1H, AURKA, AXL, B2M, B3GALNT1, B4GALT1, B4GALT5, BAAT, BACE2, BAMBI, BANF1, BAX, BBOX1, BBS2, BCL2A1, BCL2L1, BCLAF1, BHLHE40, BHMT, BHMT2, BID, BIRC3, BLCAP, BLMH, BMAL1, BMF, BMP4, BNIP3, BNIP3L, BPHL, BTG2, BUD23, BZW2, C1GALT1, C1QB, C1QBP, C1QC, C1R, C1S, C2CD2, C2CD2L, C3, C4A, C4BPB, C7, C8A, C8B, C8G, CADPS2, CALM1, CALM3, CALR, CALU, CAMSAP2, CANT1, CARMIL1, CASK, CASP2, CASP3, CASP7, CAST, CAT, CBLB, CBR1, CBS, CCDC86, CCNA2, CCNB1, CCNB2, CCND1, CCNE1, CCNF, CCNH, CCP110, CCR5, CCT2, CCT3, CCT4, CCT5, CCT7, CCT8, CD276, CD320, CD36, CD4, CD44, CD48, CD68, CD74, CD9, CDC20, CDC25A, CDC42EP4, CDC50B, CDCA3, CDH1, CDK2, CDK4, CDK6, CDK7, CDKN1A, CDKN3, CDT1, CEACAM1, CEBPA, CEBPZ, CEMIP2, CENPF, CENPQ, CEP57, CEP70, CFL1, CFLAR, CGRRF1, CHCHD4, CHEK1, CHEK2, CHKA, CHKB, CHMP4C, CHMP6, CHORDC1, CHSY1, CHUK, CIAO2B, CIDEA, CISD1, CKAP2, CKS2, CLCN4, CLDN3, CLIC1, CLPX, CLTC, CMSS1, CMTM6, CNDP2, CNOT4, CNPPD1, CNPY3, COG4, COL14A1, COL18A1, COL3A1, COPA, COPS7A, COQ10A, CP, CPA3, CPAMD8, CPB2, CPPED1, CPSF4, CPT1B, CPT2, CRAT, CRCP, CREB3, CREG1, CRK, CRKL, CROT, CRY1, CRYL1, CSAD, CSK, CSNK1A1, CSNK2A2, CSRP1, CSRP2, CTNNAL1, CTSD, CTSS, CTSZ, CTTN, CYB561, CYCS, CYP1A1, CYP1A2, CYP2E1, CYP39A1, DACT2, DAG1, DAO, DBP, DCK, DCTPP1, DCUN1D4, DCXR, DDB2, DDHD1, DDIT3, DDR1, DDX10, DDX18, DDX21, DDX42, DECR1, DECR2, DEFB1, DENND2D, DFFA, DHDDS, DHRS3, DHRS7, DHTKD1, DIMT1, DIPK1A, DLD, DLGAP5, DMGDH, DNAJA3, DNAJB11, DNAJB2, DNAJB6, DNAJB9, DNAJC15, DNAJC3, DNM1L, DNMT1, DNMT3A, DPP7, DPYS, DSC2, DSG2, DUSP11, DUSP6, DYNLT3, E2F1, E2F5, EAPP, EBNA1BP2, ECH1, ECHDC2, ECHDC3, ECI1, ECI2, ECT2, EEF1B2, EEF1D, EEF1E1, EGR1, EHHADH, EIF1, EIF1AD, EIF1AX, EIF2B3, EIF2S1, EIF3B, EIF3D, EIF3E, EIF3G, EIF3I, EIF3M, EIF4A1, EIF4B, EIF4EBP1, EIF4G1, EIF5, ELAC2, ELAVL1, ELOVL2, ELOVL6, ELP1, ENOPH1, ENPP1, ENPP2, EPHA3, EPHX1, EPN2, EPRS1, ERO1A, ETFB, ETFDH, EXOSC4, EXOSC8, EXT1, EXTL1, F10, F11R, FABP5, FABP7, FADS1, FAH, FAIM, FAM20B, FAM3C, FANCB, FARP1, FASN, FBL, FBP1, FBXO11, FBXO21, FCER1G, FCGR2A, FDPS, FGA, FGF1, FGFR2, FGFR4, FGG, FIS1, FKBP11, FKBP14, FKBP1A, FKBP4, FKBP5, FN1, FN3K, FOXJ3, FOXO3, FOXO4, FTSJ3, FUT1, G3BP1, G6PD, GAA, GADD45B, GALE, GAMT, GAPDH, GART, GAS2, GBP4, GCDH, GCHFR, GCK, GCKR, GCLC, GCLM, GDE1, GFPT1, GHR, GINS1, GINS4, GJB2, GLRX3, GLS2, GMNN, GNA11, GNA14, GNAI1, GNAI2, GNL3, GNMT, GOT1, GPATCH4, GPLD1, GPX2, GRB10, GRN, GRWD1, GSK3B, GSR, GSTA2, GSTM1, GSTM2, GSTM3, GSTP1, GSTZ1, GTF2A2, GTF2E2, GTF2F1, GTF2H1, GTPBP4, GTPBP8, GUK1, H1-0, H2AC18, H4C2, HAAO, HACL1, HADH, HADHB, HAO2, HARS1, HAT1, HBA1, HBB, HCK, HDC, HDGFL3, HDHD3, HEATR1, HEBP1, HERC6, HERPUD1, HEXB, HIBCH, HIF1A, HMG20B, HMGA1, HMGB2, HMGCL, HMGCS2, HMGN1, HMMR, HNRNPA1, HNRNPAB, HOMER2, HOOK2, HP, HPRT1, HPX, HRG, HS2ST1, HSCB, HSD17B10, HSD17B11, HSD17B4, HSD17B7, HSDL2, HSP90AB1, HSPA4, HSPA5, HSPA8, HSPA9, HSPB1, HSPD1, HTATIP2, HTATSF1, HTRA1, HYOU1, IARS2, ID2, IDE, IDI1, IER3, IFITM1, IFITM2, IFITM3, IFRD1, IFRD2, IGF2BP2, IGF2R, IGFBP3, IGSF10, IGSF6, IKBKB, IKBKE, IL13RA1, IL1B, IL1R1, IL4R, ILK, IMPA2, IMPDH2, INHBE, INPP1, INPP4B, INSIG1, INTS3, IPO4, IPO7, IRGM, ISYNA1, ITFG1, ITGA6, ITGAE, ITGB1, ITGB1BP1, ITGB2, ITGB5, ITPR2, IVD, IYD, JAK2, JMJD6, JUN, JUNB, KAT6A, KDELR2, KDELR3, KDM3A, KDR, KEAP1, KIF15, KIF20B, KIF22, KIFC3, KLHDC2, KLHL21, KLHL9, KMO, KNTC1, KRT18, KRT8, KYNU, LAMA3, LAMC2, LAMTOR3, LAP3, LARS1, LBR, LCAT, LCP1, LGALS9, LGMN, LHPP, LIG1, LILRB4, LIMA1, LIN9, LIPA, LONP2, LPAR2, LPCAT3, LPGAT1, LRAT, LRP10, LRP5, LRPAP1, LRRC41, LSR, LSS, LY86, LY96, LYN, LYPLA1, LYRM1, MACROD1, MAD2L1, MAGEE1, MALT1, MANF, MAOB, MAP2K6, MAP3K4, MAP4K4, MAP7, MAPK1, MAPK1IP1L, MAPK8, MAPK9, MAPKAPK3, MASP1, MAT2A, MBNL1, MBNL2, MBTPS1, MCCC2, MCL1, MCM2, MCM3, MCM4, MCM6, MCM7, MDH1, MDM2, ME1, ME2, MET, METTL16, MFSD2A, MGLL, MGST3, MID1IP1, MIF, MIMS2, MINDY1, MKI67, MKNK1, MLEC, MMP2, MMUT, MNAT1, MPHOSPH10, MRE11, MRPL12, MRPL19, MRPL47, MRPL49, MRPS16, MRPS2, MSRA, MT1A, MT2A, MTA1, MTF2, MTFR1, MTHFD2, MYBBP1A, MYC, MYCBP2, MYO10, MYO5B, NAA38, NAP1L1, NARS1, NCOA1, NDUFAF4, NDUFS2, NEDD4, NEFL, NENF, NFE2L2, NFIA, NFIL3, NFKB2, NFKBIA, NFKBIB, NHEJ1, NIFK, NIM1K, NIP7, NIT1, NMD3, NME3, NMT1, NNT, NOC2L, NOCT, NOL3, NOLC1, NOP16, NOP56, NOP58, NOSIP, NOX4, NPAS2, NPC1, NPDC1, NPEPL1, NPRL2, NQO2, NR0B2, NR1D2, NR1H2, NR4A1, NREP, NRP1, NSA2, NSUN2, NT5E, NTHL1, NUCB2, NUCLEOLIN, NUDT5, NUDT7, NUP133, NUP153, NUP85, NUP88, NVL, OASL, OAT, OPLAH, ORC4, ORC6, ORM1, OTC, OXSR1, PA2G4, PABPC4, PACSIN3, PAF1, PAFAH1B1, PAH, PAK1IP1, PAK4, PANK1, PARP1, PAX8, PBDC1, PCBD1, PCCA, PCCB, PCK1, PCK2, PCLAF, PCM1, PCNA, PCSK6, PDHA1, PDHB, PDIA3, PDLIM1, PDZK1, PECR, PELO, PER1, PES1, PEX11A, PFN2, PGAM1, PGM1, PGRMC1, PGS1, PHGDH, PHKA1, PHKB, PHYHD1, PIGA, PIGB, PIGX, PIK3C2A, PIK3C2B, PIK3R3, PIN1, PKLR, PLA1A, PLA2G2D, PLA2G4A, PLEKHB1, PLG, PLIN2, PLK1, PLK4, PLPP2, PLSCR1, PMM1, PMM2, PNO1, POLB, POLG2, POLR1C, POLR1E, POLR2K, POLR3D, PON3, POR, PPAN, PPARD, PPCS, PPIC, PPP1R13B, PPP1R3B, PPP2R1B, PPP2R2D, PPP2R3C, PPRC1, PPTC7, PRAF2, PRC1, PRKAA1, PRKAR2A, PRKCB, PRKCH, PRLR, PRMT5, PROC, PRODH, PROS1, PSAT1, PSIP1, PSMA1, PSMA2, PSMB10, PSMB3, PSMB4, PSMB8, PSMC5, PSMD12, PSMD13, PSMD14, PSMD2, PSMD4, PSMD6, PSMD8, PSME2, PSMF1, PSMG1, PSPH, PTGER3, PTK2, PTPN12, PTPN6, PTPRD, PTPRF, PTPRK, PWP1, PXDN, PXMP2, PYCR1, PYGL, PZP, QDPR, QSOX2, RAB21, RAB30, RAB31, RAB38, RAB5A, RAC1, RAC2, RACGAP1, RACK1, RAD17, RAD51C, RAE1, RALA, RAN, RANGRF, RAP1GAP, RARS1, RASA1, RB1, RBL1, RBM34, RBM6, RBP1, RDH5, REEP5, RETREG1, RFC4, RFC5, RFNG, RGN, RGS2, RHBDD2, RHEB, RHOA, RHOB, RHOC, RIDA, RIOK2, RIOK3, RNASE4, RNASEH2A, RNF128, RNF167, RNH1, RNMT, RNPS1, RPA2, RPF2, RPIA, RPL11, RPL12, RPL13A, RPL18, RPL18A, RPL19, RPL22, RPL23, RPL23A, RPL27A, RPL34, RPL4, RPL6, RPLP0, RPN1, RPP38, RPRM, RPS10, RPS11, RPS15A, RPS3, RPS5, RPS8, RRAGC, RRP12, RRP1B, RRS1, RUVBL1, RUVBL2, RXYLT1, S100A11, S100A13, SCAND1, SCARB2, SCCPDH, SCD, SCRN1, SDAD1, SDC1, SDC2, SDF2L1, SDHB, SEC11C, SEC22B, SECISBP2L, SELENOP, SELENOS, SENP6, SERP1, SERPINA1, SERPINA4, SERPINF2, SETD4, SEZ6, SGCB, SHC1, SHCBP1, SIRT3, SKA1, SKIC8, SKP1, SLC10A1, SLC10A2, SLC13A3, SLC13A4, SLC13A5, SLC16A7, SLC17A3, SLC20A1, SLC22A5, SLC22A7, SLC22A8, SLC25A13, SLC25A20, SLC25A23, SLC25A24, SLC25A30, SLC25A4, SLC25A46, SLC26A1, SLC27A2, SLC2A2, SLC30A5, SLC34A2, SLC35A1, SLC35A3, SLC35B1, SLC37A4, SLC38A3, SLC39A8, SLC3A2, SLC40A1, SLC66A2, SLC66A3, SLC6A9, SLCO1A2, SLCO2A1, SMAD4, SMAD5, SMARCA4, SMC1A, SMC2, SMC3, SMC4, SMN1, SNRPF, SNX13, SNX6, SORBS1, SPAG7, SPC24, SPC25, SPCS1, SPTBN1, SRD5A3, SRFBP1, SRPRB, ST3GAL3, ST3GAL5, ST3GAL6, ST6GAL1, ST6GALNAC2, ST7, STAC3, STARD13, STAT5B, STIP1, STS, STX4, SULT1C3, SUMF2, SUOX, SUPV3L1, SYNE2, SYPL1, TAGLN2, TATDN2, TCEA1, TCERG1, TCFL5, TCTN1, TDO2, TENT4A, TERF2IP, TERT, TES, TESK1, TF, TGFBI, TGFBR2, THAP11, THEM4, TICAM1, TIMM17A, TIMM21, TIMM22, TIPARP, TJP1, TKFC, TLK2, TLR2, TM9SF2, TMA16, TMCO1, TMED10, TMED3, TMEM120A, TMEM14C, TMEM50A, TMEM97, TNFRSF21, TNIP1, TOMM20, TOMM34, TOMM40, TOMM5, TOMM70, TOP2A, TOPBP1, TP53, TP53BP1, TP53INP1, TPBG, TPD52L2, TRAK2, TRAP1, TRAPPC3, TRIB1, TRIM59, TRMT1, TRMT6, TRMT61A, TSC22D3, TSEN2, TSKU, TSPAN3, TSR1, TTC36, TTR, TUBB, TUBB2A, TUBB6, TUBG1, TWF2, TXNDC9, TXNIP, TYROBP, UBA52, UBE2D1, UBE2F, UBE2J1, UBE2N, UBE3B, UBE3C, UBQLN2, UBR7, UFM1, UGDH, UHRF1, UMPS, UNC93B1, USP1, USP14, USP2, USP22, USP7, UTP14A, UTP15, UTP25, VAPB, VASP, VAT1, VDAC2, VIPR1, VKORC1L1, VNN1, VPS28, VPS37A, VTN, VWA8, WDR1, WDR12, WDR3, WDR43, WDR74, WIPF1, XBP1, XDH, XPOT, XRCC4, XYLT2, YARS1, YARS2, YBX3, YWHAB, YWHAG, YWHAH, ZDHHC6, ZFP36, ZMIZ1, ZNF318, ZNRD2, ZWINT
